Source: Rummagene, which extracts columns of genes from supplementary tables. Genes are given as human symbols even where the study used another organism, and not in the table's order.

Genes (29): ENO2, PLIN2, ANXA4, ALDOA, FABP7, LGALS1, FN1, PFKP, CRYAB, S100A11, ALDOB, NDRG1, CORO1A, ANXA1, S100A9, VIM, NNMT, ALDOC, ARHGDIB, HP, LDHA, PFN1, ANXA2, PKM, HSPA8, ENO1, VCAM1, TMSB10, HSPB1
Column: 12014_2020_Article_9291.nxml--Gene_name
Caption: the aberrant cellular processes associated with RCC or elucidating potential disease protein biomarkers (Table **1**)  Proteins commonly identified as overexpressed in RCC tissues, plasma, serum, urine, or other biological sourcesALDOAALDOBALDOCANXA1ANXA2ANXA4ARHGDIBCORO1ACRYABENO1ENO2FABP7FN1HPHSPA8HSPB1LDHALGALS1NDRG1NNMTPFKPPFN1PKMPLIN2S100A11S100A9TMSB10VCAM1VIM

Paper: PMC7391522
